Paper: PMC4759765
Source: Rummagene, which extracts columns of genes from supplementary tables. Genes are given as human symbols even where the study used another organism, and not in the table's order.

Column: 12885_2016_Article_2143.nxml--Chemokine_receptor
Caption: and cytokines, the following corresponding cytokine receptors were detected in PB enriched for CTC_EP (CD**4**)  Expression of chemokine receptors on CTC_EPCCR1MeanSEMMedianCXCR4IFNAR2LTBRc-KITNTRK1IL3RA
Genes (6): IL3RA, NTRK1, LTBR, CXCR4, IFNAR2, CCR1
